Gene lists read by software from the paper's tables and supplementary files (Rummagene). Names were converted to human gene symbols, whatever the organism studied; row order is not kept.

Genes (19): AK4 ANLN CSGALNACT2 CUL4A EYA2 FAM53B FASTKD5 HS1BP3 LGMN LHPP LPP PSMB7 SORBS2 SPNS2 SPNS3 TPRG1 XYLT1 ZMYND8 ZNF785
Column: 43587_2026_1243_MOESM8_ESM.xlsx-Extended_Data_Fig_6a-Unnamed_1

Genes (30): ANLN AVP CCDC167 CHPT1 CSGALNACT2 CUL4A DPYSL4 EYA2 HS1BP3 LAMP1 LGMN LHPP LPP NEK6 NRIP3 PDLIM3 PRR5 PSMB7 RIN3 SCUBE2 SPNS2 SPNS3 STK32C TPRG1 VAMP3 WDR81 XYLT1 ZMYND8 ZNF689 ZNF785
Column: 43587_2026_1243_MOESM8_ESM.xlsx-Extended_Data_Fig_6b-Unnamed_1

Genes (24): ABCG1 ANLN CCDC167 CHPT1 CUL4A EYA2 FAM53B FSTL3 HS1BP3 LGMN LHPP LPP NEK6 PSMB7 RET RIN3 SPNS2 SPNS3 STK32C TNS3 TPRG1 XYLT1 ZBED5 ZMYND8
Column: 43587_2026_1243_MOESM8_ESM.xlsx-Extended_Data_Fig_6c-Unnamed_1

Paper: PMC13754617
